Source: Rummagene, which extracts columns of genes from supplementary tables. Genes are given as human symbols even where the study used another organism, and not in the table's order.

Genes (8): CPT1A, SERPINF1, FAR2, LILRA4, TSPAN2, MAK, SLC25A20, CNTNAP3
Column: 41598_2022_Article_27132.nxml--Unnamed_2
Caption: for the bipolar dataset, 35 samples from each class. We created a total of 8**4**  The frequency of genes being selected among the top 10 genes for LYRIKS and top 6 genes for BIPOLAR (selected by SNR) for every individual neighbourhood in the LYRIKS and Bipolar datasetGeneTSPAN2FAR2CNTNAP3MIR23AHGLINC01765SLC25A20MAKSERPINF1LILRA4CPT1A

Paper: PMC9829920
